Paper: PMC4573694
Gene lists read by software from the paper's tables and supplementary files (Rummagene). Names were converted to human gene symbols, whatever the organism studied; row order is not kept.

Column: 13049_2015_143_MOESM1_ESM.doc-4-S32
Genes (19): FAU, HTR1E, PSMD1, RPS13, RPS15, RPS16, RPS17, RPS18, RPS19, RPS20, RPS21, RPS23, RPS24, RPS25, RPS26, RPS27, RPS28, RPS29, RPS5
